Paper: PMC7468381
Source: Rummagene, which extracts columns of genes from supplementary tables. Genes are given as human symbols even where the study used another organism, and not in the table's order.

Column: fnins-14-00838.nxml--Gene_name
Caption: coding sequences cannot be packaged in viral vectors commonly used for gene augmentation therapies (**Table 1**)  List of large-size genes associated with inherited retinal diseasesABCA4CDH23CEP290CRB1EYSGPR179MYO7APRPF8RP1USH2A
Genes (10): ABCA4, CDH23, CEP290, CRB1, EYS, GPR179, MYO7A, PRPF8, RP1, USH2A
